Gene lists read by software from the paper's tables and supplementary files (Rummagene). Names were converted to human gene symbols, whatever the organism studied; row order is not kept.

Genes (14): BICD2 CPSF6 FEZ1 MAPK1 MELK MX2 NONO NUP153 PIN1 PPIA RANBP2 TNPO1 TNPO3 TRIM5
Column: fmicb-12-652486.nxml--Gene
Caption: Nup153, and the transportin 3 (TNPO3) (Brass et al., 2008; König et al., 2008; **Table 1**)  Host factors interacting with the viral capsidBICD2CPSF6PPIAMAPK1FEZ1MELKMX2NONONUP153RANBP2PIN1TNPO1TNPO3TRIM5

Paper: PMC8046902
